Source: Rummagene, which extracts columns of genes from supplementary tables. Genes are given as human symbols even where the study used another organism, and not in the table's order.

Genes (40): E2F7 EHF ELF1 ELF2 ELF3 ELF4 ELF5 ELK1 ELK3 ELK4 ERF ERG ETS1 ETS2 ETV1 ETV2 ETV3 ETV4 ETV5 ETV6 ETV7 FLI1 FOXO1 GATA2 JUN KLF4 MAFB NFATC1 NR2F2 PROX1 RARA RARB RARG RXRG SNAI2 SOX18 STAT2 TCF3 TCF4 TFE3
Column: develop-151-202525-TableS5.xlsx-Supp_Table_5-Panara_et_al_Multiple_cis-regulatory_elements_control_prox1a_expression_in_distinct_lymphatic_vascular_beds; develop-151-202525-TableS5a.xlsx-Supp_Table_5-Panara_et_al_Multiple_cis-regulatory_elements_control_prox1a_expression_in_distinct_lymphatic_vascular_beds

Genes (291): ARNT2 ASCL1 ATF2 ATF3 ATF4 ATF7 BACH2 BARX1 BCL6 BHLHE22 BHLHE40 BHLHE41 BSX CDX4 CLOCK CREB1 CREB3 CTCF CTCFL DBP DLX6 E2F1 E2F2 E2F7 E2F8 EBF1 EBF3 EGR1 EGR3 EHF ELF1 ELF2 ELF3 ELF4 ELK1 ELK3 ELK4 EMX1 EN2 ERF ESRRB ETS1 ETS2 ETV1 ETV2 ETV3 ETV4 ETV5 ETV6 ETV7 EVX1 EVX2 FEV FIGLA FLI1 FOS FOXD3 FOXE1 FOXP2 GABPA GATA1 GATA2 GATA4 GATA5 GATA6 GBX2 GCM1 GCM2 GLI3 GLIS3 GRHL1 GRHL2 GSC GSC2 GSX1 HAND2 HES1 HES2 HES5 HES6 HES7 HEY1 HEY2 HIC2 HIF1A HMBOX1 HOXA1 HOXA2 HOXA5 HOXA6 HOXA7 HOXB2 HOXB5 HOXB6 HOXB7 HOXB8 HOXC12 HOXC8 HOXD11 HOXD8 IKZF1 INSM1 IRF3 IRF7 ISL2 ISX JDP2 JUNB JUND KLF13 KLF16 KLF17 KLF2 KLF3 KLF4 LBX1 LBX2 LHX5 LHX9 MAF MAFA MAFF MAFK MAX MAZ MEF2A MEF2C MEIS1 MEIS2 MEIS3 MEOX1 MEOX2 MIXL1 MLX MLXIPL MNT MNX1 MSANTD3 MSC MSX1 MSX2 MTF1 MYB MYBL2 MYC MYF5 MYF6 MYOD1 MYOG MZF1 NEUROD1 NFATC3 NFATC4 NFKB1 NFKB2 NFYA NFYB NFYC NHLH1 NKX2-2 NKX6-2 NR1I3 NR2C1 NR2C2 NR2F1 NR2F2 NR4A1 NR4A2 NRL OSR2 PATZ1 PAX3 PAX6 PBX2 PBX3 PHOX2B PKNOX1 PLAG1 PLAGL2 POU5F1 POU6F1 PPARD PRDM1 PRDM9 PROX1 PRRX1 RARA RAX RAX2 RBPJ RELB RFX4 RHOXF1 RREB1 RUNX2 RUNX3 RXRG SHOX SMAD2 SNAI1 SNAI2 SNAI3 SOHLH2 SOX10 SOX12 SOX13 SOX14 SOX15 SOX18 SOX2 SOX4 SOX8 SOX9 SP1 SP4 SP8 SPIB SPIC TBP TBX19 TBXT TCF12 TCF3 TCF7L1 TEAD1 TFAP2A TFAP2B TFAP2C TFAP4 TFEB TFEC THAP1 THRA THRB TP63 TP73 TRPS1 TWIST1 UNCX USF2 VENTX VEZF1 XBP1 YY2 ZBTB12 ZBTB14 ZBTB7A ZBTB7B ZBTB7C ZFP14 ZFP42 ZIC1 ZKSCAN5 ZNF136 ZNF143 ZNF148 ZNF214 ZNF24 ZNF257 ZNF263 ZNF274 ZNF281 ZNF282 ZNF317 ZNF320 ZNF331 ZNF343 ZNF354A ZNF384 ZNF410 ZNF416 ZNF417 ZNF418 ZNF449 ZNF454 ZNF460 ZNF530 ZNF549 ZNF574 ZNF675 ZNF682 ZNF684 ZNF692 ZNF701 ZNF740 ZNF75D ZNF76 ZNF768 ZNF8 ZNF816 ZSCAN4
Column: develop-151-202525-TableS6.xlsx-Supp_Table_6-Unnamed_1; develop-151-202525-TableS6a.xlsx-Supp_Table_6-Unnamed_1

Paper: PMC11128278
